Paper: PMC11378999
Source: Rummagene, which extracts columns of genes from supplementary tables. Genes are given as human symbols even where the study used another organism, and not in the table's order.

Column: bb-2024-10323.nxml-Table_1-Symbol
Genes (5): ATP1B3, CXADR, EPHB2, FLOT2, RPSA
